Paper: PMC6350004
Gene lists read by software from the paper's tables and supplementary files (Rummagene). Names were converted to human gene symbols, whatever the organism studied; row order is not kept.

Column: main.nxml--Biological_Measure; mmc1.docx-3-Marker
Caption: **Table 2**  Cross sectional comparison of cytokine levelsIL-2IL-6IL-7IL-8IL-10IL-17ATNF-α
Genes (7): IL7, VEGFA, IL17A, IL6, IL2, IL10, IL13

Column: main.nxml--Measure
Caption: **Table 2**  Cross sectional comparison of cytokine levelsIL-2IL-6IL-7IL-8IL-10IL-17ATNF-α
Genes (5): IL2, IL10, IL6, IL17A, IL7
